Paper: PMC3349569 (part 1 of 2)
Gene lists read by software from the paper's tables and supplementary files (Rummagene). Names were converted to human gene symbols, whatever the organism studied; row order is not kept.

Column: 1471-2105-13-12-S2.XLSX-Sheet1-CMI-COMBINER
Caption: biomarkers discovered by CMI-COMBINER, (93 genes); CORG-COMBINER, (i.e. COMBINER run using CORG activity vectors), (1**2**)  Additional file 2Table S1: List of core module genes identified by CMI and CORG  Click here for file
Genes (96): PIK3CD, ALDH6A1, IMPDH2, UCK2, PMM2, MYC, PPIA, NAT1, IMPA2, PRKCA, MED1, DUT, HPRT1, CCNB2, CPT1B, RB1, RACGAP1, CSNK2A1, GMPS, MAX, PIKFYVE, PSMD2, HRAS, PIK3CG, ITPR1, INPP5J, ITGA2B, CHUK, INPPL1, STAT3, NFKB1, NAT2, MCM2, PAK6, BRCA1, BCL2, SRF, SHC1, PLK1, EHHADH, GNAQ, FBP2, ITPA, MAP2K1, CDC45, CCNE2, TPI1, PIAS3, SOS1, UCKL1, PFKFB3, PPP3CC, PSMA7, E2F1, CFL1, JAK1, ITGAV, TRAF1, GFUS, CHEK1, PIK3CA, LAMC1, ME1, CES1, FN1, CYP3A5, TK1, E2F2, ITGA6, CCNA2, GRB2, MCM10, IRS1, TPMT, VAV3, IGF1, PIK3R1, FOS, BIRC3, STAT5A, PKMYT1, UGT2B15, CR2, ITGB7, INPP1, STAT4, DPYD, PSMD7, GNG12, ENAH, HSP90AA1, PIK3C2A, STAT6, NFKBIA, LAMA4, ORC6

Column: 1471-2105-13-12-S2.XLSX-Sheet1-CORG-COMBINER
Genes (123): SGCD, SLC16A3, MCM2, PLK1, CACNB3, JAK1, PPIA, DUSP4, ARHGEF6, TGFBR1, SHC1, JAK2, ACAT1, PKMYT1, TGFBR2, PIK3CA, MYC, ITPR1, PPP2CA, ARAF, PIK3CG, SLC3A2, VAV3, FGF18, CASP9, SLC7A6, CFL1, PDHB, CDK4, ESPL1, RRM2, CACNB1, ACTR3, ATP6V1C1, CACNA1F, TGFBR3, NFKB1, HADHA, BCR, CSNK2A1, BRCA1, PSMA7, FGF2, CCNB2, PLD2, ABAT, PLA2G4B, TGFB2, MCM10, NR0B1, AURKA, PSMD7, NR1H3, SEC61G, UBB, NFKBIA, DTYMK, ACSM5, ATP1B3, RAC2, PTTG2, SOS1, ITPR3, PRKACA, GNAS, TCIRG1, MAP2K2, TXNRD1, CASP10, FAS, TCF7L2, KRAS, PSMD2, CCNE2, PSMC6, E2F2, CDC6, IL6ST, NFKBIB, PSMB2, CACNA1D, RAF1, MAP3K1, GNG12, PIR, NPR1, RPN2, PSMB5, ALDH3A2, PIK3R5, FOS, ARHGDIB, ORC6, CHEK1, ITGA2, CTPS1, RALGDS, SPTAN1, PGR, DPYD, RFC4, CDC45, MAP2K1, GRB2, ITGA5, RARG, JUN, GUK1, PLD3, TGFB3, RB1, MYH11, DOCK1, MMP9, NR2E3, NFKBIE, ESRRB, E2F1, ALDH2, GAD1, NRAS, E2F4, CCNA2

Column: 1471-2105-13-12-S2.XLSX-Sheet1-Overlaps
Genes (35): FOS, GRB2, CCNA2, NFKB1, ORC6, CHEK1, MCM2, CSNK2A1, GNG12, PLK1, PSMD7, E2F2, RB1, CCNB2, PKMYT1, PIK3CA, E2F1, BRCA1, SOS1, PSMD2, JAK1, PIK3CG, VAV3, MYC, SHC1, DPYD, PPIA, ITPR1, CDC45, MAP2K1, NFKBIA, MCM10, PSMA7, CFL1, CCNE2

Column: 1471-2105-13-12-S2.XLSX-Sheet1-Mean
Genes (26): MNAT1, CCNE1, CDC25A, CDK4, CCNE2, CCNA2, CCNB1, CDC25C, CDK2, PKMYT1, CDK7, PLK1, CCND1, CDKN1B, CDK1, CCNB2, CCNA1, PRB1, E2F4, WEE1, XPO1, CDKN2A, E2F2, CCNH, CDC25B, E2F1

Column: 1471-2105-13-12-S2.XLSX-Sheet1-Median
Genes (148): GSTT1, ORC6, MNAT1, ADH7, MBL2, CDK4, UGT2B15, CDC25B, CDKN1B, GSTM1, CYP2C19, CCNA1, ADH6, GSTM5, GSTM2, ALDH3B2, GSTA4, CDK2, ORC3, TGFB1, CYP2C8, GSTP1, UGT2B17, MAPK14, CYP2E1, FMO4, GSTM4, UGT2A1, GINS2, ORC1, MAP2K3, MASP2, CYP2A7, MAPKAPK3, TICAM1, MAP2K6, TGFBR2, CYP2A6, TGFB3, UBE2C, CYP2B6, GSTA3, TAB1, C5, IFNG, MAOA, C4B, GSTA1, CDC16, GINS1, ANAPC5, MCM7, ADH1C, GSTK1, TOB1, C9, TLR3, MCM2, CYP2C18, PLK1, ORC5, ORC4, MGST3, C6, UBE2E1, E2F4, FMO3, TGFB2, CDC25A, CD28, AOX1, CYP1A2, ANAPC10, TOB2, MCM6, UBE2D1, MAP3K7, IL2, ANAPC1, MAPK11, GSTM3, C8A, ADH1B, FMO2, E2F2, CCNE2, ALDH1A3, UGT2B4, CYP3A7, CDK7, CDC45, ADH1A, MCM5, CCNB2, TRAF6, CYP2D6, TGFBR1, UBB, CCND1, CCNH, CDC25C, ADH5, CDKN2A, CD3D, SMAD4, XPO1, CCNA2, TGFBR3, GSTO1, CD3G, FMO5, MCM4, GSTT2, C2, ALDH3B1, SMAD3, MGST2, PKMYT1, IL4, CDC20, MAPKAPK2, PRB1, CYP2A13, FMO1, MAOB, CDC27, C7, ORC2, CYP3A4, CD3E, WEE1, CDK1, CCNB1, GSTZ1, MCM3, ANAPC2, E2F1, TRA, CYP2C9, IL2RA, CYP3A5, CDC23, MASP1, CCNE1, ALDH3A1, CD247, TAB2, C3

Column: 1471-2105-13-12-S2.XLSX-Sheet1-PCA
Genes (419): PIN1, THY1, CENPM, CCNB1, CENPA, ITGAL, ERBB3, GPI, PSMB9, IFNA5, CDC6, FCER1G, ARPC1A, MAPK1, EIF4G2, CD28, CD34, HLA-E, SGCB, ZWILCH, RASA1, SGCA, CD3D, ARPC3, CCL11, MAP3K1, PIK3R1, AURKB, YWHAQ, IFNA14, CXCL8, GCKR, CDK7, DMD, KIR3DL1, PPP2R1A, PPP1CA, NUP155, MYH3, NCBP2, NDEL1, PRKAR1B, SRC, HLA-DOA, RAD21, MAD1L1, PSMA5, GSR, SGCG, NME1, GLRX, RPS6KA1, DDX5, CD80, PSMD1, IFNA4, CDK1, MNAT1, NME4, HMOX1, CCNB2, CCNH, INCENP, PSMD4, PIK3CG, NUP93, BRCA1, CD3G, EGFR, NUP153, CD40, ELK1, TNF, E2F1, AKAP8, AK5, PMF1, GRB2, KNTC1, CENPE, E2F2, PSMB8, DAG1, ENO2, MAPK3, MS4A2, NUP50, CSNK2A1, CENPQ, ANAPC10, IL10, CDC23, STAT5B, KLRD1, IFNA8, YWHAH, CENPC, STAG1, CCNA2, PGAM1, IFNA13, PFKFB1, JAK1, HLA-DPA1, PFKP, ORC6, KPNB1, PFKFB4, CD40LG, MYH10, IL2, EIF4E, PSMA2, PLCG1, ANAPC1, ACTA1, PRKDC, ERCC6L, BUB3, RNASE3, E2F3, GADD45A, CD55, IFNA17, CCND1, ARPC2, ICAM1, FOS, RAC1, AAAS, MYH4, PSMB4, ABL1, EPX, ENO3, ANAPC2, ACTG1, CENPI, TG, NDC80, STAT4, NUP88, PSMC1, FYN, CASP9, TP53, MAP2K4, SPC25, PECAM1, KIF2C, REC8, ARPC4, IFNG, AK2, PSMA7, BID, UBE2E1, PRKCA, IFNA10, PSMD12, PSMD5, PFKM, MAD2L1, IL1A, LAMA2, GAPDHS, TAOK1, STAT5A, SMC3, ORC5, NCAPD2, IL10RA, GNAS, SMC1A, AK1, PSME2, MDM2, PSMB2, IL6, KIF2A, ITGA4, XPO1, SHC1, TSHB, HLA-C, IL6R, ANAPC5, ZW10, PSMC3, CDC25C, RAE1, IFNA2, FCER1A, PSMA1, PGK1, MYH7, ACTR3, ERBB4, HLA-DRB1, MAPRE1, MYH15, ORC4, NUP54, BUB1, PGR, KIR2DL5A, PRKAR2B, TPR, PFKFB3, CDCA8, GNAI1, AHCTF1, SOS1, RANBP2, ESR1, PRKAR2A, STAT6, DTYMK, BIRC5, IL9, PTPRC, NCBP1, HLA-DMA, CGA, CDC25B, NUP42, CXADR, CD86, SEC13, PSMD3, CASP8, NDE1, IFNA16, HLA-DOB, PRKACB, HLA-DQB1, HLA-G, CHEK2, PSMD13, GZMB, CTPS1, CD2, CD4, PSMD10, PGAM2, PRG2, CMPK1, MYH7B, ITGB2, ACTR2, ARPC5, PSMC6, FAS, EGF, RAC3, STAT2, NUP214, ARPC1B, ATM, CAP1, CDC16, GCK, PSMB10, PPP2CA, BLVRB, PPP2R5D, HLA-DRA, IL12B, HLA-F, PSMC2, PPP2R1B, PSME1, MAPK8, EIF4G3, KIR2DL1, MYH11, RPS27, HLA-DPB1, NUP133, PSMF1, ITGB3BP, ZWINT, GUK1, TPO, NGFR, PSMD14, PRF1, IL1B, PSMD8, PAQR5, EP300, PSME3, PSMC5, PFKL, IL6ST, ABL2, NUP98, BLVRA, CDC27, ADCY1, IL3, CD247, CDC34, PPP2CB, NUP205, PSMA3, PIK3CA, RAC2, STAT3, GNB1, HLA-DQA1, SRF, GNGT1, SELL, HLA-DMB, PKMYT1, TSHR, PSMA4, PRKCB, CENPF, NGF, UBB, MYH13, PLK1, PAFAH1B1, PSMD7, NXF1, PSMB1, PPP2R5A, PKM, PRKAR1A, MAP2K1, CTPS2, ALDOB, CLASP1, RRM2, STAT1, BUB1B, ACTB, CTLA4, PSMD2, ATR, RAF1, CLIP1, CDKN2D, NUP62, GRIP1, CDKN1A, IL12A, CDC25A, NUP58, IL10RB, ORC3, PSMC4, ORC2, KPNA1, CHEK1, HLA-B, CARM1, POM121, ALDOC, MYH9, PRKAG1, PKLR, PSMD6, SPDL1, CAV1, CKAP5, IL4, FASLG, IL13, SGCD, ALDOA, NUDC, JUN, PRKACG, PSMB6, RANGAP1, IL5, PSMB3, CLASP2, ORC1, KNL1, CCNA1, IFNA21, UBE2C, PSMA6, GAPDH, HRAS, CASP3, NSL1, HLA-A, UBE2D1, RRM1, PSMB5, NUP160, PPP2R5C, TPI1, CDC20, TXN, NUP107, PPP1CC, TRA, NUP210, STAG2, EIF4G1, WEE1, PSMB7, PSMD11, CENPN, HLA-DRB4, ENO1, ITGB1, PPP2R5B, PFKFB2, IFNA7, VCAM1, CD3E, TXNRD1

Column: 1471-2105-13-12-S2.XLSX-Sheet1-LLR
Genes (104): DFFA, STAT1, ARHGDIB, FAF1, PRKAR2B, PTK2, DAXX, RPS6KA1, MAP3K1, PRKDC, RASA1, RB1, TNF, CASP2, ELK1, LMNA, MET, PRKCA, JAK1, CRKL, PIK3CA, HGF, DFFB, RAF1, MAPK8, MADD, PTEN, PAK1, CRADD, MAPK1, PIK3CG, MAP2K1, MAP4K1, PTPN13, RAC1, BAG4, SRF, PRKACG, STAT6, PRKCB, PRKAR2A, STAT5B, PAK2, FASLG, LMNB2, LMNB1, ADCY1, PTK2B, MAPK14, STAT4, MAPK3, TRAF2, PRKACB, ACTA1, CAMK2B, DOCK1, STAT2, PIK3R1, PARP1, TRADD, SHC1, MAP2K2, PLCG1, PDGFRA, PDGFA, CSNK2A1, ITGB1, CREB1, SRC, RPS6KA5, AKT1, RAP1A, RAPGEF1, SOS1, TNFRSF1A, PXN, SPTAN1, MAP3K7, CRK, PRKAR1A, JUN, FOS, CASP7, FAS, CASP10, FADD, STAT5A, GNAS, RAP1B, RIPK2, HRAS, STAT3, PRKAR1B, CASP3, PTPN11, RIPK1, GAB1, CASP8, MAP2K4, GRB2, CAMK2G, CAMK2A, CASP6, CFLAR

Column: 1471-2105-13-12-S2.XLSX-Sheet1-Gene
Genes (16): PDIA3, PSMA7, RRM2, TUBA1A, ACKR3, ESPL1, TK1, ALDH3A2, E2F1, AARS1, NEK2, BIRC5, CCNB2, TXNRD1, ACOX3, RACGAP1

Column: 1471-2105-13-12-S4.XLSX-Sheet1-CMI-COMBINER-only
Caption: genes in their biomarker signatures (Table 1). Specifically, CMI- and CORG-COMBINER showed up to **4**  Additional file 4Table S3: List of core module genes overlaid in KEGG pathway of cancers  Click here for file
Genes (20): CHUK, FN1, HSP90AA1, MAX, ITGA6, ITGA2B, PIAS3, TRAF1, ITGAV, STAT3, HRAS, LAMA4, STAT5A, PRKCA, PIK3R1, PIK3CD, BCL2, LAMC1, BIRC3, IGF1

Column: 1471-2105-13-12-S4.XLSX-Sheet1-CORG-COMBINER-only
Genes (22): BCR, MMP9, KRAS, PIK3R5, CASP9, FGF2, TGFB3, FGF18, RAC2, ITGA2, TGFBR2, FAS, TGFBR1, RALGDS, TCF7L2, MAP2K2, RAF1, JUN, TGFB2, NRAS, ARAF, CDK4

Column: 1471-2105-13-12-S4.XLSX-Sheet1-Common_markers
Genes (14): E2F2, JAK1, GRB2, CCNE2, E2F1, MAP2K1, MYC, NFKB1, SOS1, PIK3CA, NFKBIA, FOS, RB1, PIK3CG

Column: 1471-2105-13-12-S4.XLSX-Sheet1-KEGG_Cancer_Pathway
Genes (39): LAMB2, CSF2RA, APPL1, FLT3LG, FZD1, FOS, KIT, FZD3, CSF1R, FGF2, BMP4, CTBP2, ARAF, CASP9, LAMA3, BIRC3, BCL2, FGF18, CRK, FZD2, CTNNB1, FZD4, CSF3R, ITGA6, COL4A6, JUN, LAMA2, FGF17, VEGFD, FGF14, IGF1, GLI1, ITGA2, AR, FLT3, JAK1, GSTP1, GLI3, FAS

Column: 1471-2105-13-12-S4.XLSX-Sheet1-Unnamed_6
Genes (39): STAT3, TRAF1, RUNX1T1, CCNE2, CKS1B, TGFB2, MAP2K2, PIK3CD, NFKBIA, COL4A1, WNT5A, RBX1, RARB, PIK3R1, STAT5B, STAT5A, RAC2, WNT11, MYC, RUNX1, RB1, PIK3CG, TCF7L2, PIAS1, BRCA2, CASP3, TPM3, NFKB1, TGFBR2, MAX, TGFBR1, PRKCB, CCNE1, ZBTB16, TRAF5, BIRC5, TGFB3, WNT8B, CHUK

Column: 1471-2105-13-12-S4.XLSX-Sheet1-Unnamed_7
Genes (39): RAD51, HRAS, FZD6, PML, E2F1, HSP90AA1, CXCL8, COL4A2, JUP, CUL2, MSH6, MAP2K1, GRB2, LAMA4, DCC, FN1, ITGA2B, NRAS, MAPK9, PIK3CB, PPARD, PIAS3, PDGFB, FADD, MMP1, PIK3CA, FZD5, ITGAV, GSK3B, HDAC2, E2F2, MSH2, MMP9, PRKCA, HSP90AB1, HIF1A, KRAS, DAPK1, DVL3

Column: 1471-2105-13-12-S4.XLSX-Sheet1-Unnamed_8
Genes (39): TRAF4, APC2, VEGFA, AKT1, ELOC, RALA, BCL2L1, CASP8, CCDC6, STAT1, AKT2, CBLC, RXRA, SOS1, ELOB, BID, ABL1, CBLB, TRAF2, CBL, CCNA1, VEGFC, AKT3, ARNT, ARNT2, RXRB, BIRC2, BAD, LAMC1, SLC2A1, BRAF, WNT2, APC, BMP2, VEGFB, TFG, AXIN1, BAX, BCR

Column: 1471-2105-13-12-S4.XLSX-Sheet1-Unnamed_9
Genes (39): CTBP1, CTNNA3, CREBBP, ETS1, EGLN2, CDKN2A, CDKN1B, EPAS1, EGLN3, CCND1, E2F3, FGF13, CRKL, CDC42, FGF12, CDK6, CTNNA2, ERBB2, FGF20, FGF21, CTNNA1, CDK2, EGFR, FASLG, CDK4, EGLN1, EP300, DAPK2, CDKN1A, CEBPA, CDKN2B, EGF, DVL1, FGF23, COL4A4, FGF16, FGF1, CDH1, DVL2

Column: 1471-2105-13-12-S4.XLSX-Sheet1-Unnamed_10
Genes (39): ITGB1, GLI2, FGF9, KITLG, LEF1, FGFR1, HSP90B1, MET, MDM2, ITGA3, FZD10, IL6, KLK3, HGF, MAPK1, FGFR2, FZD7, FOXO1, MAPK10, IKBKG, FGF3, FGF6, FZD9, LAMB3, LAMC3, FGF5, MAPK8, IGF1R, LAMC2, HDAC1, LAMB1, FH, MAPK3, FGF7, FGFR3, LAMA5, FGF8, IKBKB, FGF4

Column: 1471-2105-13-12-S4.XLSX-Sheet1-Unnamed_11
Genes (39): RASSF1, RELA, NTRK1, RAF1, RALBP1, PDGFRB, MSH3, RET, NCOA4, PLCG1, PTCH2, PTK2, NOS2, PIK3R2, PPARG, PAX8, PIAS4, MLH1, PLD1, MTOR, PTCH1, NFKB2, RAC1, RALGDS, PRKCG, RAC3, PLCG2, PIAS2, MMP2, RALB, PTEN, PDGFRA, RARA, PIK3R5, MITF, PDGFA, PIK3R3, PGF, PTGS2

Column: 1471-2105-13-12-S4.XLSX-Sheet1-Unnamed_12
Genes (36): SMO, STK4, TRAF6, VHL, MECOM, TGFB1, WNT7A, SMAD2, TRAF3, LAMB4, RHOA, SMAD4, SPI1, WNT1, HHIP, FZD8, CYCS, TGFA, TPR, FGF19, LAMA1, FGF10, FGF11, TP53, SKP2, AXIN2, FGF22, XIAP, RXRG, WNT2B, SMAD3, SHH, DAPK3, TCF7, WNT10B, WNT16

Column: 1471-2105-13-12-S4.XLSX-Sheet1-Unnamed_13
Genes (15): WNT9B, WNT3, SOS2, WNT5B, WNT8A, WNT7B, WNT4, STK36, WNT10A, WNT9A, WNT6, RASSF5, TCF7L1, SUFU, WNT3A

Column: 1471-2105-13-12-S3.XLSX-Sheet1-
Caption: We compared the enrichment of known cancer genes in the biomarkers discovered by CMI-COMBINER, (9**3**)  Additional file 3Table S2: Pathway markers identified by all methods  Click here for file
Genes (67): NFKB1, PSMD11, NRAS, BRCA1, GNG12, TGFB3, PIR, STAT3, HLA-DOA, AK1, MCM4, C2, TCF7L2, CCNE2, PRKAG1, ITPR3, CSNK2A1, CCNB2, PGAM2, MNAT1, TXNRD1, CASP9, CACNB3, TK1, PFKFB3, PSMD2, ABCB6, YWHAQ, CCND1, E2F1, AARS1, RACGAP1, NR1H3, TOB1, JUN, CFL1, MCM10, GMPS, ALDH3A2, SLC16A3, CDC16, SELL, MAPKAPK3, NR0B1, ACOX3, PLK1, HSP90AA1, ARHGDIB, ERBB4, CYP2E1, NUP62, HRAS, ORC6, MAP2K1, NUP133, CD4, MCM2, ALDH6A1, MYH11, PSMA7, SHC1, HLA-DRB4, CDC45, SEC61G, JAK2, DUSP4, CCNA2

Column: 1471-2105-13-12-S3.XLSX-Sheet1-Unnamed_2
Caption: We compared the enrichment of known cancer genes in the biomarkers discovered by CMI-COMBINER, (9**3**)  Additional file 3Table S2: Pathway markers identified by all methods  Click here for file
Genes (76): GNAS, ORC1, PSMA7, HRAS, GRB2, PSMC6, MAPK11, PSMB2, PPP2CA, CFL1, GMPS, PGAM1, BAG4, JUN, MMP9, CCNE2, AK2, GCKR, CASP8, BRCA1, BIRC5, C9, PLA2G4B, CD28, HLA-DOB, SLC3A2, MCM3, CR2, CDC45, CHUK, ABAT, TK1, PPIA, VAV3, E2F1, PSMD12, PRKCB, CSNK2A1, ACTA1, CYP3A5, HLA-DOA, PLD2, ITGA4, KIR2DL1, PLK1, PIK3R1, NR1H3, CCNA2, TPI1, FBP2, ACKR3, SPTAN1, NUP133, STAT4, CASP10, RAC2, STAT6, SHC1, ORC6, ITGA5, CHEK2, NFKB1, STAT3, ALDH3A2, RRM2, PSMD7, E2F4, UBE2C, PKMYT1, E2F2, MMP1, MAP2K1, ABCB1, CHEK1, TGFBR3, IL6ST

Column: 1471-2105-13-12-S3.XLSX-Sheet1-Unnamed_3
Caption: We compared the enrichment of known cancer genes in the biomarkers discovered by CMI-COMBINER, (9**3**)  Additional file 3Table S2: Pathway markers identified by all methods  Click here for file
Genes (77): UCKL1, IMPA2, JAK1, ORC2, DPYD, ESPL1, PSMA7, RFC4, NEK2, PSMB5, GAD1, CYP3A4, PRKAR2A, MAPK8, SRF, IL6R, CD3D, MCM6, NAT2, MAPK14, ATP1B3, E2F1, CASP8, MAP2K2, NDC80, CDK4, CD80, XPO1, ABCA8, HSP90AA1, NUP160, HLA-DOA, ATP6V1C1, ACTR3, PKMYT1, GNAQ, CCNA2, KRAS, PRKAR2B, PGR, SGCD, PPARD, VAV3, GCK, C6, PIK3CA, UBB, HLA-DOB, FOS, STAT1, NFKB1, DTYMK, PSMD13, GSR, CDC23, TGFB2, PGK1, VCAM1, HRAS, FGF2, SOS1, E2F2, GNAS, CACNA1D, FAS, CD2, STAT5A, TPI1, RRM2, MCM2, TICAM1, NXF1, NFKBIA, EP300, TGFBR2, PIK3R1, ORC6

Column: 1471-2105-13-12-S3.XLSX-Sheet1-Unnamed_4
Caption: We compared the enrichment of known cancer genes in the biomarkers discovered by CMI-COMBINER, (9**3**)  Additional file 3Table S2: Pathway markers identified by all methods  Click here for file
Genes (70): PPIA, PSMA1, PLD3, ERBB3, CACNB1, CD3D, POM121, RPN2, GNG12, GAD1, ABCD3, PSMB2, ALDH2, CPT1B, MCM5, GRB2, ESRRB, ITGB1, TPMT, BRCA1, AURKA, PTPN11, ITPR1, CCNE2, CDC6, MAP2K1, PKMYT1, CDK1, PSMA7, HRAS, ORC4, TK1, STAT2, PTPN13, CTPS1, UBB, NUP160, CDK4, PRKCA, DDX5, CDK2, HLA-DOB, CD80, CDC45, ALDOA, PMM2, PIK3CA, E2F2, ESPL1, CSNK2A1, TCIRG1, STAT4, C3, PSMD2, PIK3R1, DPYD, DOCK1, JAK1, TXN, RB1, MYC, NUP133, CD86, MAPK14, MAPK8, CD3E, GSTP1, IL3, PIK3CG, CPT1A

Column: 1471-2105-13-12-S3.XLSX-Sheet1-Unnamed_5
Caption: We compared the enrichment of known cancer genes in the biomarkers discovered by CMI-COMBINER, (9**3**)  Additional file 3Table S2: Pathway markers identified by all methods  Click here for file
Genes (64): WEE1, CD86, TNF, ARAF, ALDOC, C5, BCR, NPR1, INPPL1, GUK1, RACGAP1, E2F2, RAF1, NUP160, PPP2CA, UCK2, CHEK1, GNAI1, CD3G, ORC5, FN1, SLC7A6, ITGB2, FGF18, CDK4, ABCD1, CD3E, CDKN2A, SPDL1, PRKAR2B, CDK1, MAP3K1, JUN, CD80, GFUS, ACTA1, PIK3CA, PDHB, PIK3R1, GSTT2, CDC27, PDIA3, E2F1, MCM7, STAT3, LAMC1, PTTG2, ITPR1, CYP3A5, CD28, SOS1, PRKCA, POM121, TUBA1A, MAPK8, ALDH2, RRM1, MAP2K3, SLC27A5, FOS, PSMD4, NUP88, MED1, NR2E3

Column: 1471-2105-13-12-S3.XLSX-Sheet1-Unnamed_6
Caption: We compared the enrichment of known cancer genes in the biomarkers discovered by CMI-COMBINER, (9**3**)  Additional file 3Table S2: Pathway markers identified by all methods  Click here for file
Genes (58): RRM2, PSMD5, PIK3CD, ABCC8, NUP88, GSTT1, INPP5J, STAT3, KLRD1, PPP1CA, ALDOB, CDK4, CCL11, GINS1, CDC25A, ADCY1, NAT1, ACSM5, PIK3R1, ANAPC10, PIAS3, PRKACA, BLVRA, TGFBR1, CD28, MBL2, PIK3CA, IL6ST, NUP98, RARG, DUT, IGF1, TGFB2, PRKCB, ACSL4, NFKB1, ARHGEF6, CDC27, CD86, PAK2, PECAM1, NFKBIE, TXNRD1, CASP10, WEE1, CASP7, CD3G, SOS1, POM121, MAPKAPK2, GNGT1, IFNA5, SHC1, IRS1, HADHA, IMPDH2, CDK1, ORC5
